Paper: PMC12642293
Source: Rummagene, which extracts columns of genes from supplementary tables. Genes are given as human symbols even where the study used another organism, and not in the table's order.

Column: 12864_2025_12254_MOESM2_ESM.xlsx-Table_S7-Unnamed_4
Genes (933): DNAJB5, MYO5A, PPP1R1A, MIB1, DNAH1, CACNA2D3, LRRC24, KLHDC8B, TCTA, FGD6, ACTL6B, MINK1, SLC1A6, GOLGA4, VMO1, GALNT3, METTL4, HCFC2, GLDC, ACR, SLC39A2, EIF2S2, ABHD3, PYROXD1, PDGFRB, PHF24, CTDSPL, ARFGEF1, BTAF1, QARS1, TRIM4, CIDEA, PSD, P2RX1, WDR54, TMEM64, PRPF40B, ZNF394, THAP11, MEIS1, CALB1, NPAS3, ANAPC11, FGF8, FASN, SLC24A5, NRBP1, SLC4A9, GPT, CTNS, ST3GAL6, PCYOX1, TWF2, YWHAE, PRPF3, SLC13A5, FAF1, RAP1GAP2, DCST1, MNT, ESRP2, SLC16A3, IVD, SHPK, CAMK2A, MSANTD3, HOXA9, P2RX7, OSM, ARFIP2, GNB2, PLA2G15, UCP3, FBXO24, NDUFAF3, KYAT3, PCMTD2, MOK, CNBD2, EPO, SUSD3, TRAPPC14, RSPH4A, COPS7B, GPR52, BAHD1, SLC1A1, SMG6, ZUP1, PSMB6, GPX1, DPH1, HOXA4, NFATC1, SPINK14, SHROOM3, MOS, RPF1, ARB2A, MTUS1, SCARF1, THSD7B, AKAP8, MXI1, SNTA1, KCNH3, PCOLCE, NISCH, BBS9, VPS36, NOVA1, INPP5K, UBE2D2, ASXL1, POLL, JMJD4, DSN1, MMP24OS, SNX6, PIP4K2C, DDIT3, DHDDS, SEMA3G, NFKB2, IMPA2, CARNMT1, CRK, BTRC, DGKB, IL31RA, SLC44A3, SMIM3, ARHGEF33, PDE6D, TM4SF5, STAG3, MYO6, DVL3, CEP76, DCUN1D3, HPS6, PRPF6, HORMAD1, LPAR5, FUS, PVRIG, IFIT5, PDE6A, CCDC92B, FBXO38, ZNF282, FMOD, NFYB, GBF1, UBE2V2, HOXD12, PLGRKT, DRC8, NOTCH3, MRM3, GSS, SLC17A5, GGT7, TIGD6, FSD1L, HARS1, GSK3B, SPATA6L, ECE1, CCDC7, PYCR1, DCBLD2, RBM12, DALRD3, ZMIZ1, HOXA7, PSMB10, ASPA, CACNA2D2, MYOZ3, UBA2, PLD2, NUMA1, ZBED8L, ACOT11, SLC12A9, DUS4L, ZMAT2, NPB, POP7, TRIP6, HOXD4, ATP6V0D1, NTMT2, SCGB3A2, RTKN, TPM3, LGI3, CFAP126, ODF2L, FBXO25, VKORC1L1, ARHGAP33, ARHGDIA, SPIDR, ROMO1, OGA, BTG2, CHD6, INHBC, AIDA, FLRT3, GFOD2, DOC2B, GLI1, ZNF251, ATP5PF, MAP1LC3A, ZNF189, LIF, HSF5, THADA, WNT2B, DIS3L2, FOXK2, PRSS53, TSNAXIP1, ZNF385A, TLK2, LNX1, TOX4, JAKMIP2, ACHE, EFCAB8, RCC1L, PLAG1, ACVR2A, MRC2, PATL2, IWS1, NRN1L, NFATC3, AMIGO3, RIC1, PHC3, GDF5, SLIT1, RBM39, ETNK1, PAX8, UHRF2, VWA5B2, MTMR4, AMT, BET1L, FLAD1, CHD1L, ITGA9, SERPINF1, SLC2A13, HERC3, HS2ST1, ARAP3, EXOC6B, ZNF250, AKAIN1, CEP290, MEF2A, SLC30A6, NBN, CBFA2T2, LRRC14, DMTN, METTL16, SMIM13, RFESD, CNGA4, SNRPG, RECQL, SAP25, ASPSCR1, PARD6G, RAB18, BPIFB3, SPIRE1, LRRC23, DIXDC1, NPM2, HSP90B1, CAVIN4, LRCH4, NSD2, PRSS38, HAUS4, KIF3B, DUS1L, MYO1C, CHD8, MYO7B, NCOA2, CBX5, SMNDC1, MYLK2, TIMCC, NOCT, FARP1, ZNF326, HEATR5A, CTSS, DPCD, SIK3, U2AF1L4, RHOA, ZNF398, MYEF2, SLC43A2, NUBPL, MIMS1, RBM22, TSR1, DTWD2, LCAT, AGFG2, NPPC, PLCB3, NFE2, MRPL15, SIRT7, CHRNE, DND1, SUPT16H, RPH3AL, ANKRD17, THOC1, P4HTM, ENKD1, PPARGC1B, LAX1, CPNE1, SRR, GALNT7, TNKS, ARHGAP39, PDE1A, SPDYA, DYNLRB1, NDUFA2, DCST2, CENPT, UNC13B, SFTPC, PLCE1, TTC39C, ITFG1, ERCC6L2, MCRIP1, UBE2G1, TUFT1, ABHD15, GLOD4, VPS35, KIAA1328, LYRM1, SCAND1, SBF1, DDAH1, RANBP6, MRPS21, KIFAP3, DIAPH1, EPHX3, ADD3, PRKDC, SACK1C, DNAJC5B, MAPRE1, CCDC57, SMYD4, HNRNPA1, CDK12, BCL10, CEBPD, HR, SEC13, ALG3, MTHFD2, USP5, DECR1, CENPK, ZNF644, KNSTRN, CETN1, NRBF2, CAMKK1, IP6K1, ZBTB47, CA14, COG6, ERMP1, HSPB6, CEP250, TRPV1, NTRK2, ASH1L, NEDD9, FBXO33, AP2M1, HRH4, TM9SF4, TTN, TAF1B, SCUBE3, GPR162, SMAD9, ABCB10, NLRC4, PSMA3, ARSI, GRHL1, MEIS2, PFDN1, VPS53, MGA, PPP6R2, KAT8, GNB3, SOX6, REEP4, YES1, ARIH2, PSKH1, WDR6, MEMO1, TRIM56, WDR82, PSENEN, PROSER3, USP14, DNASE2B, ACTR10, HOXA6, POFUT1, BCAP29, LRRC8C, PLAGL2, DAG1, ADIG, SPSB2, ARID1A, HIC1, PGM2L1, BSN, CDHR4, LIN52, PSD4, BCKDK, PURA, CHST14, ARSK, GABPA, HOXD13, STAC3, CCSER1, HNRNPC, LDLRAD4, PCGF5, METTL3, EMILIN2, COMMD5, IFT81, GPNMB, ZAN, PKN2, RNF123, TNNC1, HOXA11, PAFAH1B1, WDR55, TACR3, RNASE13, MAFG, MOGS, GLTPD2, GTF2F2, FNDC3B, NDRG2, RASAL3, TRIP4, PCYT2, GALNT2, APEH, SPINK7, RECQL4, MBD6, PPRC1, TRIM3, MRPS31, CLUH, ZNF609, MST1, FMNL3, SLC25A10, PRDM8, CARD19, YWHAZ, CSNK1D, TLR9, DLGAP1, ZNF142, CTSK, ZNF219, ABCA1, TPX2, EPB41L1, BPIFB6, ROCK1, NOP2, NETO2, SPATA22, SLC12A4, PLXNC1, NYAP2, LRRC8B, ACD, GNG5, CLCA2, FZD5, CPEB3, UCKL1, CNOT9, KRTCAP3, PRSS36, TUBB6, TLCD3A, CIMAP1A, NR2F1, SAMD10, GBP2, ZNF7, CSPG5, PDE1B, NCKAP5L, CDCA3, BTNL9, E2F1, LIN28A, ADCYAP1, HOXD8, SHANK3, TMEM253, EHMT1, OPRK1, ABCF3, KCNQ1, NUTF2, DPY30, ELF2, SMURF2, PRPF8, ARHGAP9, EFNA5, DEPDC5, ABCC5, SYNPO, PGLYRP2, REM2, REXO5, BPIFB4, ZNF341, ST7L, JAM2, PIGU, ZNF521, MOSPD3, NINJ1, ZFP36L2, NCOA6, SLC16A12, IMPACT, BPIFA3, ARL16, LAMTOR4, QRICH1, ATXN1, NXN, SLC6A7, COLEC12, SPATA1, GTF2B, FANCG, MACROD2, LRMDA, ZCCHC24, RAB2B, GREB1L, SGSM2, ZNF646, GTPBP4, NUDT18, ASAP1, MRPL50, SALL2, FAM186B, RNF103, CDK5RAP1, DNAAF9, TIMM10B, DLAT, CLCA1, NBDY, FHIP2B, HGS, ABCB5, SCGB1C1, DERA, FOXO1, LAMB2, USP19, NOLC1, ZNF16, NYAP1, GLYCTK, NFS1, NPM3, AMBRA1, VOPP1, KCNK2, SLC26A2, DCTN4, PRMT5, DLX6, NR1I2, AK3, RELL2, ZBTB7B, PPM1G, KCNIP2, GLT8D2, CTBS, HOXD9, ZSCAN25, OPTC, HASPIN, SHCBP1, BAP1, SPATS2, GPS1, NCBP3, SWAP70, JMJD1C, P4HB, IGFLR1, NCALD, WBP1, METTL17, STOML2, PAX2, KCNG2, PIGV, ALYREF, TMTC3, ESCO1, TNFSF4, ERICH1, TP53INP2, ZNF517, SYDE1, PNPLA4, MMP24, AKAP13, EIF6, SLC30A3, BRD4, EMC6, CDC37L1, SPINK9, ZCCHC2, HRURF, ABCD2, CWC27, NFIA, RBPJ, CGN, PHF7, RPRD2, GPR84, PARD6A, ANKS1B, TAF5L, EPHB4, ALAS1, URB2, OVCA2, CKS1B, AGT, NBEA, STAG1, TCP11, MCM4, AFG3L2, LCOR, NECAB3, ZZEF1, SP8, DAB2, PPP1R27, RBM27, LYPLA1, PRSS8, MRPL39, NDC80, TRIM54, BARHL2, DNAH3, FHIP1B, PPP1R16A, PAM, NOTUM, EIF2AK3, MCRS1, COL24A1, TAF7, RALY, TMBIM6, PPP2R2B, GAL3ST4, TRPV3, ZNF655, VEZT, CDX1, CACNA1B, ZKSCAN5, FBXW4, PRMT2, ZNF512B, ZFHX3, INO80B, SMC2, NUP133, ARHGEF40, SMARCC1, MAT2A, SNRPD1, HDAC3, MRPL12, INKA1, KIF5A, FCHSD1, R3HDM2, CYSTM1, NRG2, ANP32E, MAGI2, GEMIN4, DCAF5, CAPZB, HBEGF, ITCH, TMEM225B, MAPKBP1, DCAF6, PLPPR1, GCGR, TPPP2, SPAST, KCTD16, RNF121, IMPDH2, AKAP8L, RPL8, PRDM1, TFR2, HOXD11, CLUL1, HMGB2, CEP83, FOXS1, CCNYL1, UCN, RBM23, ABR, CHD4, USP4, ATP2B4, TAX1BP3, AUH, ARMH4, FKTN, AAR2, MPC2, SLC4A11, BMP1, GPC2, SBF2, HOXA5, ZKSCAN2, ATP2B1, HOXA13, SLC44A1, CIART, PIGO, SPAG4, APH1A, MKLN1, SMCHD1, ATOSB, IL33, CHMP4B, SOS1, IFT172, DDX4, SPINK5, C9, NKTR, IK, CARMIL2, BPIFB2, GIGYF1, SUN5, PTMA, LDB1, VKORC1, MAST2, RPA1, C2CD3, ACSS2, DNAJC5G, UBA7, NOL4L, SNX13, IGF2BP2, ANKFY1, XPO7, SRRT, CCDC71, GBP6, CSF1R, GJC3, ST18, MARS1, ZNF668, TMEM126B, RANBP10, RABGAP1L, TAOK1, LARS1, COPG2, AGBL4, ITGA5, INHBE, PGBD5, ITGAE, P2RX5, MALSU1, NUP210L, GTF3C2, BPIFB1, DUSP23, CHCHD7, SLC33A2, PLEKHG1, HOXA10, DLG2, PIWIL2, HMGXB3, RPA4, GMPPB, ATP2B2, LRRC8D, CEP126, USP37, P3H3, HSD11B2, GPR150, MARCOL, ALDOB, ANTXR2, THSD1, ERGIC3, PHF20, PPM1M, NMD3, SNAP47, MPV17, NIPBL, MYO3B, IGF2BP3, WIZ, MEST, ATP2A3, ACTL10, GHRL, COG2, CASP14, SDHC, EDC4, SPINK1, RALGAPB, PXMP4, UFSP1, IHO1, USP34, EHBP1, RTN4RL1, NCKAP1L, NDRG3, SLC26A4, PRKAR2A, HOXD10, TEKTL1, CXXC5, PPIF, ZNF789, TMCO6, NICN1, LIN37, DCTN2, SLC66A1, ARHGAP40, PRODH2, CDKN2C, ANXA11, ORC4, B2M, PITPNA, WDR49, ELP6, ARHGEF37, SLC38A9, POC1A, TPI1, CNTN4, MYADML2

Column: 12864_2025_12254_MOESM2_ESM.xlsx-Table_S8-Unnamed_4
Genes (423): BPIFB3, RFESD, SPPL3, RALGAPA1, ST8SIA1, VEZT, TNFRSF1B, CCNY, FAM110D, ANO6, RAB8A, PRUNE2, TGFBR2, ARHGAP25, CFAP157, ADGRV1, ZW10, ARSK, KIDINS220, TLCD4, NRXN1, MBOAT2, SNAP91, B4GALNT3, EXT2, CNKSR1, SPATA6L, SUPT16H, CDC42EP3, CDK5R1, STXBP1, TAGLN, RORA, CAAP1, RTN4IP1, AVEN, KPNA5, RAVER1, SGCD, GPR108, KDM7A, CRYBG1, PURB, ID1, SEC24D, SLC38A1, RNF125, SMIM24, PNLIPRP3, FRAS1, TFAP2D, RWDD1, KLK10, GRIK2, ANO10, ALX4, VGLL4, PYGO1, ABCA1, CDH13, SH3BGRL3, MDGA2, COG5, BPIFB2, NAA80, DEFB115, CLIC5, TENM4, MYO1G, SEL1L3, FGD6, IFNGR2, DEFB116, KDM4C, DTX3L, RWDD3, TAF2, ACMSD, SAMD9L, ZUP1, NFIC, LEMD2, SCLT1, SFTPD, CBLL1, CCER1, TRIP10, DPP10, SEMA3B, SKA3, SLC1A1, PRDM16, MAT1A, NIBAN2, CEP85, FANCI, SLC38A3, RANBP6, MEP1B, FNDC1, PDZD8, DNAAF4, NCLN, GALNT13, PAFAH1B2, BAIAP2, LSMEM2, CXCL8, DNAJC28, DEFB125, CHRNB4, CHMP5, SPATA9, SH3GL2, NFX1, SIK3, UBE2W, CDCA2, VRK1, VAV1, PTPRF, DEPDC1B, AKAP13, PSMD11, GJB4, MRPL57, SH2D3A, DNMT3B, PVALEF, FAM135B, JADE1, LEAP2, TIMM29, PARP15, KLK6, PDE11A, METTL2A, CDC37L1, POLR3E, TSGA13, ITGA9, RMDN3, GJA4, PLCB4, ATG7, MAST2, TNK2, ANXA3, YIPF2, CHMP6, KDM5A, SIDT2, KLK13, TTC16, TMED1, RCL1, MRPL4, ICAM4, XCL1, MRC2, FOXS1, HNRNPC, ADAMTS20, RFK, IFRD2, MYH15, PIK3CG, MYLK2, LYZL4, DYDC1, MAGI2, MAPRE1, EFNA5, MKI67, MALL, ICAM1, NFE2L3, CRYBG2, KLK8, SLC16A7, KLK7, LYSMD3, KCNG3, CCSER1, ZCCHC10, HYAL3, CHRM5, RUBCN, ZNF593, DNAJC17, CA8, NUBPL, MLN, DEFB121, SUN5, ANLN, PLEKHF2, KLK11, STK3, RCN2, CTDSPL, GALNT12, LYPD6, ZGLP1, GNAI2, CEP41, HSH2D, EYA1, ERCC6L2, SMC3, MATCAP2, POLR3G, LMTK1, GJB3, ENPP4, PRKAB1, GMDS, COMMD7, GFRA1, WSCD1, GPHN, EVI5, CATSPER4, CARM1, SNRK, GCHFR, ZDHHC20, KMT5B, AFF3, BCL2L1, TRDN, GJB5, IFT57, TMEM100, WNK1, UTP18, ALG14, POLG, DEPTOR, GPR150, OLIG3, MSANTD4, GNAT3, MEST, SEC63, CAMK2B, TBXAS1, SMIM20, TTLL9, SPINT1, AFF4, NALF1, ZNF207, PRTG, POU4F2, ZFYVE19, SAP18, ICE2, SCML4, EFCAB3, JAK2, EIF3G, RAD51B, RYR3, FDX2, RPA4, BPIFB6, STAU2, TPM4, NIPSNAP3A, CCM2, CCDC172, PTRH1, MYO1D, PARP12, FAM162B, RHOV, COL24A1, INSL6, COPG2, GDF9, DIPK1A, PARP9, DCN, MUC20, PCSK5, MBLAC2, PWP1, SKIC3, TMEM50B, RPL5, MEGF9, ACVR1C, RASSF6, TMEM233, ST3GAL1, KDM4A, KPNA1, TRAPPC9, KLK14, CCNT2, TMEM37, LRRC32, DNMT1, OSR2, EML4, KCNK10, CIT, VPS13D, BRD10, METTL14, SATB2, BAG1, ACTRT2, DNM2, IL33, DSCC1, CD52, PCDH9, CHRNA5, GADL1, EFCAB8, COL15A1, PLAAT5, KLK9, PPARGC1A, NUDCD3, SLC26A4, CBX3, ICAM3, GNA15, ZNF596, LGALS12, S1PR2, PSTPIP1, HNRNPA2B1, ABTB3, GRIA4, BCAP29, RSPH4A, KCNIP4, CDK5RAP2, LRATD1, FHL2, LRRIQ3, STEAP3, SORCS3, SCAPER, CTNNA3, CCDC54, DEFB118, CDR2, RNF138, OSTF1, TMPRSS5, PTPRN2, CHCHD6, SPINK4, PPP1R14D, PLAAT4, CHRNA3, UBXN11, MTA3, DUS4L, THSD7B, SLC10A7, CCDC77, GGTA1, PPIA, KLK12, MUC4, NXPH1, SLC38A2, MECOM, LEF1, PAM, DEFB119, DEFB1, DYDC2, SEMA3F, CD36, LAIR1, SNX10, RLBP1, CCDC60, SPATA7, TPX2, BMP10, SAMD9, HHLA2, HNF1A, CEP131, CELF5, TXNRD3, ENPP5, S1PR4, RPGRIP1, LRIG2, TLK2, HSPA4, NDUFAF6, PPM1A, BMP7, ADRA2C, SCTR, ST8SIA4, NPHP1, PPP1R1C, RBM20, CHKA, CREB5, EMSY, KLF14, RAD51, PDE1A, DBI, TDRD3, NCOA2, ICAM5, AK3, GNAT1, KLK5, CWC27

Column: 12864_2025_12254_MOESM2_ESM.xlsx-Table_S9-Unnamed_4
Genes (436): ACTR8, ZNF10, TRDN, MTFR1L, DCAF16, SCIN, NRL, DNAH2, CHMP4A, CERS6, GLP1R, SNTB1, ORMDL1, SHBG, UBA52, TIPE3, COQ6, CAMKMT, MMP12, POLR2C, TAFA1, TOMM20L, NTRK3, ANKAR, RNF31, DDX56, GFER, CDKAL1, NPW, ELL3, NTHL1, TMEM59L, TACR3, ATF6, MC5R, PCDH9, EMC9, ENTPD5, BZW2, LMO7, SIGLEC1, JMJD4, NMS, STK16, RTKN2, PODXL2, NBDY, PDSS1, CFAP65, GLI2, CADM2, FEV, FGFR1, NELL1, RBM12, TP53INP1, DTX3, TNFSF15, VEZT, NCAM2, CCNE2, ZFAND2B, KCNE3, SSBP3, HPSE2, KCNIP4, WNT2B, TSSK4, FITM1, ZNF646, MCM2, ARID4A, PUS1, RBM39, ABCB6, SSBP4, TOMM20, SLC35F2, CADM1, JADE1, PITPNA, NFS1, SP8, KDM6B, CHDH, GRM5, CDK5RAP1, MRPS31, ANKFY1, ELL, OBSCN, SYNPO2, ST3GAL4, PRR16, BORA, MYT1, ELOVL5, DUSP5, PDIA3, ABI1, SERF2, TDRD15, ATP5MK, EPB41L3, MYO6, ZNF668, MTMR4, SLC43A2, BPTF, FXR2, SNX15, EFCAB3, LCORL, MCF2L2, SCARF1, SELENON, MAPKAP1, CRK, DOC2B, VIM, TPGS2, NOS1, SIK3, ASAP2, ALOX12, NAA38, CCSER1, ARL2, EPB41L1, ASF1A, ISYNA1, STYXL2, STX4, CCL17, MASP1, UBR3, RNF139, SNTA1, PPM1L, MYO1C, TMEM88, PLAC9, NHERF2, TANK, STXBP5, CFAP299, DERA, PRSS8, INSL6, FBXL17, WDR76, TMED4, TCF20, RNF43, SLC38A1, SENP3, UNC50, BATF2, SAT2, TAF5, ANKMY2, EIF4A1, PSME1, PPP3R2, UVSSA, MYO1B, TMX1, PKD1, FGD6, MRPL50, ARHGEF25, DOK4, SFT2D1, DIPK1A, COQ9, MC2R, B4GALNT1, LARP1B, CPNE1, PLEKHS1, RBFOX1, GALNT14, PGM2L1, TNC, MECOM, REC8, CELF4, CHCHD6, ZC3HAV1L, SPAG4, PGPEP1, NECAP2, TXN2, KLHL26, ROMO1, SBDS, CRYBA2, CACNA2D3, CIAPIN1, RNF103, TATDN1, DNAH5, FBXO30, CBFA2T2, DCAF11, CRLF1, MFSD8, CCDC3, TPST1, ULK4, CD68, ACBD5, GPA33, SOX15, FHOD3, AKAP6, NKAIN2, FAM184A, PLGRKT, TSGA10, PAX2, ANGPTL2, DNAJB2, SLC16A11, SLC38A2, INPP5K, GRIN3A, ESRRG, FGF5, RPH3AL, GPHA2, VWF, TENM4, SPATA21, P4HA3, CHST14, FOXP1, TPRA1, SGSM1, EFCAB13, VTI1A, MPC1, SNAP47, CCDC14, HSF5, ENTPD6, RORA, PDCD11, PPIP5K1, CRTC1, ZNF598, FAM184B, MAGI2, PPIA, CNST, ACTBL2, TGFBR1, ST7L, MAEA, TRDMT1, NEDD8, FAM161B, CBLL1, NDUFA12, KIAA1328, TMEM132D, ABCB5, AKAP13, RPA4, REX1BD, RAN, MGAT5, BMPR2, PIP4K2C, RALGPS1, UNC5A, ZMIZ2, LPL, MEIS1, PCDHB1, VKORC1, SMC3, RSL1D1, SYNGR3, GSPT1, FUS, OSBPL10, MYO3B, CMAS, DMRTA2, TNR, OSGEPL1, PRSS36, PRKAR2B, NKX1-1, CASP7, ABTB1, SLC26A4, ABCA4, NR2C1, EGLN3, ITCH, SAMD13, PSME2, GLRB, TCF7L2, HYPK, BCKDK, FGFRL1, PCMTD2, ARL5B, NCAPG, MITF, SMIM12, ROPN1, PRSS53, IQCM, IPO4, DNMT3A, GPT2, NPAS3, DGKG, CAMK2B, ZNF140, PHF20, ZNF189, UTP23, TMEM65, MGAT4A, CNNM1, PTPRN, KXD1, TM9SF1, TAPT1, ALG2, ZNF410, PDE2A, PRSS38, ABHD18, TSC2, IRF9, BCL6B, DNAH8, IL17RB, DLGAP3, SEC61B, MGMT, ANKZF1, TAF1B, ANKFN1, ITGA1, CDK5R2, STX2, IMPG1, NDUFAF6, TRIQK, ADAM33, MFAP1, NAALADL2, NPC1L1, MGLL, DCPS, AHI1, ULK1, SLC16A13, ST8SIA1, JAK2, NCOA6, ATP1B2, TIMM9, DACH1, TRPC4, TNFSF12, MZT1, SLC26A3, LRRC25, AUTS2, OGDH, IQCJ, RNASEK, TMEM254, RNF212, CNTN4, TMEM117, EXOC4, PRKAA2, SELENOK, KIRREL3, GDF15, MPDU1, ZC3HAV1, PCK2, ARAP1, TYW2, INTS8, YKT6, TBL3, NT5C3A, SLCO3A1, LDLRAD4, ATG9A, MALRD1, YWHAE, MCM9, PYGB, PRKACB, NUBPL, HIVEP2, NUDCD3, DIP2C, HSPA12B, ADAMTSL1, CACNA1D, PLPP1, PLPPR1, KAT8, DCC, UNC13C, RFX6, TRIO, DIS3, STRC, CALN1, CA8, CCDC85A, GLB1L, RNF169, PHTF2, SERINC4, CPHXL, ZNF891, NOXO1, FYB2, EIF3H, BAHD1, ABHD12

Column: 12864_2025_12254_MOESM2_ESM.xlsx-Table_S10-Unnamed_4
Genes (445): RTN4RL1, LARGE1, CNN2, ATP2B1, ARL13B, CEP76, EML4, INPP5K, RNF121, P2RX1, SPATA22, GDPD4, RFLNB, JAK2, GSPT1, DAG1, ATP2B4, SYNJ1, KLHL40, BTAF1, METTL21C, YIPF5, GRIK5, SLC38A2, NFIA, MEIOB, RANBP6, AMN, EXT2, SUPT16H, KRT4, BSN, FARS2, PRPF8, PRRT2, TMEM259, SPAST, HAGH, CNGA4, UBA2, ABCA7, PIWIL2, TP53INP2, IHO1, RSL1D1, AGBL1, OGA, RNF43, PAXBP1, FAHD1, PTPRZ1, CBFA2T2, KLHDC8B, IMPA2, SNTA1, NPM3, DRC8, ATP7B, BLZF1, CTNNA3, EMC6, SERPINF1, ZIC1, FAF1, SZRD1, SSBP3, TLCD3A, RNASE4, ZUP1, ATP6V1A, NR2C1, RHOA, DPH1, SSR1, TCF23, PITPNA, PXMP4, DYNLRB1, RLBP1, ODF2L, YWHAE, BBS9, FBXO25, PARP15, SH3BGRL3, CENPV, EPHB4, DEFB1, HNRNPC, GRIN3A, CHDH, MAZ, SMG6, VPS45, ITGAE, SPIRE1, ZIC4, B2M, ARSK, CCSER1, AMBN, PGM2L1, HBP1, ZBTB47, KCTD16, CAMK2A, KCNG2, AMTN, DTX3L, RASAL1, POLD3, ZNF668, HACL2, RFESD, RSPH4A, PARP14, SLC6A7, SLAIN2, CHD8, CCND1, PDE1A, IVD, AKAP6, SRRT, ZAN, ICE2, CDC37L1, EPB41L1, RECQL, NICN1, NAALADL2, SKIC3, NSUN3, RNF138, PRKDC, EFCAB13, AMBRA1, TOX4, RIMS2, CPEB3, ITCH, RORA, P2RX5, MRPS34, RPA4, ITGA9, KRT3, MRPL50, NCOA6, GCNT1, RNMT, GIGYF1, TTC28, CALCRL, DENND4C, CTDSPL, ACHE, ACTL6B, NCOA2, ANG, RCL1, PSD3, ATP9B, CHST11, ABHD1, MCM4, SLC43A2, MRC2, SDK1, SPATA6L, FANCL, COG5, NRXN3, RAB2B, RALGAPB, WDR81, VKORC1, KAT8, IL33, CACNA1D, UFSP1, EPYC, CSNK2A1, ZG16, ZNF341, PRSS53, PAM, SLC25A10, HEATR5A, KERA, FHIP1B, MTFR1L, LCA5, C2CD3, DDX56, EPO, SCARF1, DOC2B, ZNF282, TDRD7, QARS1, INSL6, SMAD9, AK3, UHRF2, USP19, PTPRT, CLCA1, EME2, EGLN3, TEKTL1, HSF5, NUBP2, SUN5, ARNT2, ACOT11, SPSB3, ERBB4, FGF8, GCGR, KCNQ5, FGD6, MECOM, CASP14, NEDD1, LAMA3, MYO1C, KDM3A, LYRM4, CAMKK1, TMEM253, FARP1, CIDEA, AFG3L2, FGFBP3, ZNF646, RREB1, UBB, MDFIC, LDLRAD4, AMT, ZNF521, HERC3, KRT79, NKTR, CAPN7, ASF1A, ENAM, STX4, HGS, MEF2A, SLC10A7, SLC1A6, CEP85, CCDC7, COLEC12, VEZT, DTX1, METTL15, NACA, ACTR8, RPH3AL, MYO3B, ARIH2, TNFSF15, PRSS8, PAGR1, RPA1, MIMS1, PLEKHO1, ANKS1B, HSD17B6, CACNA2D3, ZNF398, RNF103, MRM3, COL24A1, GRIA1, TCTA, TUBB6, USP4, TNKS2, HERC1, SMYD4, MRPL12, GEMIN4, SMC2, LNX1, ARL16, LCOR, KCNIP4, TBC1D20, TUSC3, GPX1, KLF13, ARSI, GGT7, CCDC69, CCDC71, COPG2, EFCAB8, NAP1L5, CDH13, ZNF219, TNFSF13B, SHROOM3, AP3B1, NME7, CD36, GM2A, N4BP1, STX19, PPP1R1A, PIGU, ATP1A3, YWHAZ, SOWAHB, DCDC2, PRIM1, PARP12, IL17RB, PPP3R2, FKTN, APOE, P4HTM, GLOD4, FANCI, SELENON, RIC1, PRR30, PREB, MCM9, ARHGEF40, CNTN4, SIK3, PPME1, CAMK2B, GLDC, PLPPR1, MAGI2, CD52, CAVIN4, TFEC, EXOC6B, SMIM30, TAX1BP3, SLC38A1, EVI5, GRIN3B, GPR150, PYROXD1, KCNG3, TLK2, TLCD4, UBE2G1, SERPINF2, KIF22, PAK1, WDR7, THOC1, CHEK2, IGFALS, BAHD1, DLG5, SLC13A1, SPATA21, CHMP4B, VRK2, EFCAB3, CGREF1, GPRC6A, KCNC2, PRKAR2B, SH3BP5, BCAP29, POP7, CNTLN, UCK2, MYO6, QRICH1, ALDOB, NPPC, TRPV1, HECTD1, UBXN11, PLGRKT, BRD10, OGDH, PTPRG, PLCXD3, MTMR4, SELENOK, CRK, MAT2A, NLGN4X, CLEC6A, GNB2, TRPV3, NALF1, NCBP3, VILL, RNASE13, VPS53, UBE2V2, P4HA3, DPY30, ALX4, ARFGEF1, ERMP1, FOXN2, ZNF189, TBXAS1, NT5C3A, CDC42BPB, NXN, MAPK8IP3, SLC26A4, NECAP2, DIS3L2, CDK5RAP1, HASPIN, DERA, TMED4, CRYBG2, MEMO1, LTO1, PDE1B, BCKDK, ASPA, GPHN, ERICH1, ADIG, KDM4C, LAMB2, NPAS3, PATL2, PDCD2L, NUMA1, PSMG2, NME3, IGF2BP2, ASAP1, CLCA2, MAST2, YTHDF3

Column: 12864_2025_12254_MOESM2_ESM.xlsx-Table_S11-Table_S11_A_summary_of_shared_genes_from_FST_and_θπ-ratio_Sichuan_and_the_6_other_domestic_donkeys
Genes (84): NT5C3A, P4HA3, RNF43, CBFA2T2, NECAP2, NPAS3, ZNF646, SIK3, PGM2L1, SSBP3, CCSER1, KAT8, FGD6, DERA, NCOA6, EGLN3, PLPPR1, SPATA21, SNTA1, IL17RB, PRSS53, DDX56, NR2C1, MTMR4, NAALADL2, GRIN3A, MYO1C, MRPL50, SELENON, SLC38A1, SLC38A2, ACTR8, JAK2, MECOM, MCM9, LDLRAD4, RPH3AL, SLC26A4, ASF1A, MYO3B, PITPNA, SCARF1, YWHAE, TMED4, INSL6, AKAP6, HSF5, MAGI2, ZNF668, MYO6, SLC43A2, CHDH, TNFSF15, RNF103, PRSS8, OGDH, ZNF189, RSL1D1, CRK, VEZT, EFCAB3, CNTN4, EPB41L1, PPP3R2, RORA, PLGRKT, GSPT1, CAMK2B, RPA4, MTFR1L, CACNA1D, DOC2B, STX4, SELENOK, INPP5K, CACNA2D3, CDK5RAP1, ITCH, BAHD1, EFCAB13, BCKDK, KCNIP4, PRKAR2B, VKORC1
